Source: Rummagene, which extracts columns of genes from supplementary tables. Genes are given as human symbols even where the study used another organism, and not in the table's order.

Genes (14): XPO1, TP53, MGA, SF3B1, EGR2, NFKBIE, CHD2, MED12, KRAS, ATM, BIRC3, NOTCH1, MYD88, BRAF
Column: v1.xml-Table_4-Unnamed_0

Paper: PMC7409825
